Source: Rummagene, which extracts columns of genes from supplementary tables. Genes are given as human symbols even where the study used another organism, and not in the table's order.

Genes (11): TMCO1 AFAP1 FERMT1 HNRNPA1L3 LMX1B ABCA1 MEIS1 TMTC2 SRSF3 CDKN2B SIX6
Column: 41467_2024_54301_MOESM3_ESM.xlsx-Supp_Data_1-Unnamed_2

Genes (18): GAS7 FLNB AFAP1 TMCO1 SRSF3 PPM1A KPNB1 BICC1 TMTC2 GMDS RFX4 WNT2B LMX1B FOXC1 HNRNPA1L3 ABO ABCA1 MEIS1
Column: 41467_2024_54301_MOESM3_ESM.xlsx-Supp_Data_2-Unnamed_3

Genes (23): CDKN2A FLNB UCK2 C14orf39 EFCAB13 GMDS TMCO1 SIX6 KPNB1 TBKBP1 SIX1 LMX1B AFAP1 STK38 PPM1A ABCA1 MGST3 SIX4 MNAT1 CDKN2B BMP4 ALDH9A1 SRSF3
Column: 41467_2024_54301_MOESM3_ESM.xlsx-Supp_Data_3-GENE

Genes (24): MNAT1 GMDS SIX1 TMCO1 FLNB C14orf39 SIX6 BMP4 CDKN2A ABCA1 PPM1A ALDH9A1 EFCAB13 SRSF3 UCK2 TBKBP1 AFAP1 MGST3 CDKN2B LMX1B KPNB1 ITGB3 SIX4 STK38
Column: 41467_2024_54301_MOESM3_ESM.xlsx-Supp_Data_3-SYMBOL

Genes (12): CDKN2B ABCA1 MGST3 GMDS STK38 ALDH9A1 AFAP1 ITGB3 TBKBP1 FLNB KPNB1 SRSF3
Column: 41467_2024_54301_MOESM3_ESM.xlsx-Supp_Data_6-Gene

Genes (22): ABO SRSF3 PPM1A BICC1 TMTC2 NPEPPS CYP26A1 FOXC1 MEIS1 LMX1B AFAP1 BMP2 GMDS ABCA1 GAS7 CDKN2B BMP4 FLNB RIC8B WNT2B TMCO1 HNRNPA1L3
Column: 41467_2024_54301_MOESM3_ESM.xlsx-Supp_Data_7-Gene

Paper: PMC11570636
